Paper: PMC5477361
Gene lists read by software from the paper's tables and supplementary files (Rummagene). Names were converted to human gene symbols, whatever the organism studied; row order is not kept.

Column: ejhg201732x1.docx-0-Gene_symbol
Caption: Click here for additional data file
Genes (30): DPM1 DPM2 DPM3 GPAA1 GPLD1 MPDU1 PGAP1 PGAP2 PGAP3 PIGA PIGB PIGC PIGF PIGG PIGH PIGK PIGL PIGM PIGN PIGO PIGP PIGQ PIGS PIGT PIGU PIGV PIGW PIGX PIGY PIGZ
